Paper: PMC4773884
Source: Rummagene, which extracts columns of genes from supplementary tables. Genes are given as human symbols even where the study used another organism, and not in the table's order.

Column: srep22509.nxml--Antibody
Caption: Software, version 6.2 (Becton Dickinson). The antibodies used for flow cytometry are listed in **Table 1**  The table lists all the antibodies used for flow cytometric analysesCD3CD4CD8PD-1KLRG-1CD127CD62LCD103CD49aCD69CD45CD11cCD11bLy6CLy6GCD80E7 Dextramers
Genes (9): CD4, ITGA1, CD80, CD8A, ITGAE, PTPRC, SELL, CD69, IL7R
